Paper: PMC8795400
Source: Rummagene, which extracts columns of genes from supplementary tables. Genes are given as human symbols even where the study used another organism, and not in the table's order.

Column: 41598_2022_5549_MOESM1_ESM.csv--Unnamed_1
Caption: association was weak (overall: OR per SD increase in expression level: 0.97; 95% CI 0.9**1**)  Supplementary Table 1
Genes (11): CDC42 RAC1 RAC2 RHOB RHOBTB2 RHOC RHOG RHOH RHOQ RHOU TP53

Column: 41598_2022_Article_5549.nxml--Gene
Caption: of the 20 human Rho GTPases was used to generate the phylogenetic tree. *, **1**  Results of power calculation for the main analysis (using top eQTL)RHODCDC42RHOBTB1RHOBTB2RHOURHOQRHOHRHOGRHOCRHOBRHOJRAC1RAC2RND2
Genes (14): CDC42 RAC1 RAC2 RHOB RHOBTB1 RHOBTB2 RHOC RHOD RHOG RHOH RHOJ RHOQ RHOU RND2
